Paper: PMC7731549
Source: Rummagene, which extracts columns of genes from supplementary tables. Genes are given as human symbols even where the study used another organism, and not in the table's order.

Column: 13601_2020_365_MOESM2_ESM.xlsx-Table_S2-Unnamed_3
Caption: study described by Carpaij et al. [4] at the third visit; the remaining (group **2**)  Additional file 2: Table S1. Characteristics of subjects from two groups. Table S2. Differentially methylated regions associated with ClinR in whole blood identified by both comb-p (Sidak p-value) and DMRcate (FDR) methods. Table S3 Correlation analysis of DNA methylation and gene expression levels (in cis, +/- 250 kb) for asthma remission in blood. Table S4. Pathway analysis of eQTM genes correlated with ClinR and ComR in blood. Table S5. Genomewide significant (pvalue < 1.14E-07) CpGs associated with ClinR in nasal brushes. Table S6. Differentially methylated regions associated with ClinR in nasal brushes identified by both comb-p (Sidak p-value) and DMRcate (FDR) methods. Table S7. Look up of ClinR-assocaited CpGs (indentified from blood) in the results of nasal brushes. Table S8. Correlation analysis of DNA methylation and gene expression levels (in cis, +/- 250 kb) for asthma remission in nasal brushes. Table S9. 129 genome-wide significant (pvalue < 1.14E-07) ComR-associated CpGs in whole blood in discovery cohort. Table S10. Differentially methylated regions associated with ComR in whole blood identified by both comb-p (Sidak p-value) and DMRcate (FDR) methods. Table S11. Genome-wide significant (p value < 1.14E-07) CpGs associated with ComR in nasal brushes. Table S12. Differentially methylated regions associated with ComR in nasal brushes identified by both comb-p (Sidak p-value) and DMRcate (FDR) methods. Table S13. Look up of ComR-associated CpG sites (indentified from blood) in the results of nasal brushes. Table S14. Summary statistics of replicated CpGs (identified from blood) before and after adjusting for BMI and rhinitis. Table S15. Summary statistics of significant CpGs (identified from nasal samples) before and after adjusting for BMI and rhinitis. Table S16. Look up of CpGs associated with ClinR identified by Vermeulen et al. in this study
Genes (18): LTK, SLC38A4, CPEB1, MUC5AC, AKTIP, LDHD, ARHGAP35, ARL6IP5, RNF167, KIF26B, APP, GABRG1, NDUFS6, BAHCC1, FSCN1, SLC35F3, NOM1, ZFAND3

Column: 13601_2020_365_MOESM2_ESM.xlsx-Table_S3-Unnamed_7
Genes (86): PATL2, ACYP1, PNPLA7, VEGFB, PDE1B, CEP43, GRTP1, RPS6KA2, CCDC106, RNASET2, SERINC2, EIF2B5, SIK1, CUL4A, RRP1B, CD9, NOXA1, MERTK, AMN, MYL9, ITGB1, PRKCH, CTSF, SLC22A17, GOSR2, EPPK1, EVC, SLC7A8, LAMP1, ATP10A, HTR6, NDRG2, SPG11, CRB2, STK17A, IL2RB, VWF, CHST12, QTGAL, BCL2L2, RPL3L, MACROD1, PKD1, ABCA3, MKS1, JAKMIP1, NAA40, CCS, STRBP, PRDX5, PHTF1, ARRDC4, EXOSC9, CD27, ADARB2, TUBB4B, PTPN22, PPP1R3E, TNFAIP2, RIN1, NCR3, RCOR1, ITGAD, TXK, GFUS, FABP3, SLC1A7, CZIB, EVC2, RPS2, JDP2, TRIM69, DCLRE1B, MCF2L, NHERF2, TEC, ZCCHC17, FAM241B, SACK1H, SYNGR3, SSTR3, TCF7L2, SCNN1A, C11orf21, LRMDA, TNNT3

Column: 13601_2020_365_MOESM2_ESM.xlsx-Table_S6-Unnamed_3
Genes (20): PTCHD3, ZFYVE28, CRIP2, CHTF18, SPMIP3, LAPTM4B, FAM111B, ADGRD1, SLC23A1, CRTAC1, TTC6, STMND1, ANPEP, LRFN2, ANKRD33, SLC35F3, ZNF423, SIX2, FERD3L, SERPINB2

Column: 13601_2020_365_MOESM2_ESM.xlsx-Table_S8-Unnamed_6
Genes (12): FLRT1, DCTD, RPL30, NDUFAF2, THTPA, LEPROT, RBP1, LEPR, JCHAIN, ZNF250, SLC22A17, MCM5

Column: 13601_2020_365_MOESM2_ESM.xlsx-Table_S10-Unnamed_3
Genes (38): POM121L12, GGA2, TCFL5, NCAM1, APMAP, MAP2, SFSWAP, CIC, ARC, CNPY1, LAX1, KIF26B, RPS6KA2, POLE, CCNP, CDK4, KIRREL1, MRGPRF, TFAP2A, PTH1R, LDHD, MUC5AC, LRMDA, GNG8, NCR3, LHPP, NPBWR2, NXN, SBSN, OLIG2, ADCY9, KIF13A, IQCE, LEMD2, ITGB2, SIAH2, ADARB2, PCID2

Column: 13601_2020_365_MOESM2_ESM.xlsx-Table_S12-Unnamed_3
Genes (46): MYT1L, CHTF18, NACC2, OCSTAMP, UBE2QL1, GRTP1, GLB1L, COL26A1, GABRG3, SACS, AFF3, HP, ASPG, KLF15, AGAP1, SNIP1, IFITM1, ELOVL7, NME8, RAB11B, CCDC137, NEUROD2, FRMD4A, ZFYVE28, RAMP1, RFPL2, PTPRU, OR13G1, ENTREP2, RFPL4B, ANKRD33, NINJ2, SLC24A5, SDR42E2, LHX8, GSTO2, ANO9, MUC4, ZNF697, CRTAC1, DACH1, HCLS1, VAX2, PTH, RAB35, FAM53A

Column: 13601_2020_Article_365.nxml--Great_annotation_distance_to_TSS
Genes (7): MKS1, ICMT, PEX11B, LACRT, ACBD5, SNRPD1, OCA2
